Paper: PMC7534025
Gene lists read by software from the paper's tables and supplementary files (Rummagene). Names were converted to human gene symbols, whatever the organism studied; row order is not kept.

Column: Supplemental_Table2_R2.xlsx-Taul1-Unnamed_2
Caption: Supplemental_Table2_R2 – Supplemental material for Genetic Associations of Chronotype in the Finnish General Population  Click here for additional data file
Genes (20): BHLHE41 TIMELESS NPAS2 PER2 RORC BHLHE40 RORA BMAL2 BMAL1 PER1 CSNK1E CRY1 NFIL3 RORB NR1D1 CRY2 NR1D2 PER3 CLOCK CSNK1D

Column: Supplemental_Table6_R2.xlsx-Taul1-Unnamed_19
Caption: Supplemental_Table6_R2 – Supplemental material for Genetic Associations of Chronotype in the Finnish General Population  Click here for additional data file
Genes (11): CRTAC1 PTPRG HS3ST2 RBFOX1 TTC29 IPCEF1 PLCB4 LPP VTI1A SGCD SULF1

Column: Supplemental_Table3_R2.xlsx-Taul1-Unnamed_2
Caption: Supplemental_Table3_R2 – Supplemental material for Genetic Associations of Chronotype in the Finnish General Population  Click here for additional data file
Genes (11): BMAL2 RORC PER3 NFIL3 CLOCK PER1 NPAS2 BMAL1 TIMELESS PER2 CRY1
